Paper: PMC6379150
Gene lists read by software from the paper's tables and supplementary files (Rummagene). Names were converted to human gene symbols, whatever the organism studied; row order is not kept.

Column: v1.xml-Table_3-Mediator
Genes (6): KITLG, SERPINE1, CCL19, TNF, CRP, CFD
